Paper: PMC7048111
Gene lists read by software from the paper's tables and supplementary files (Rummagene). Names were converted to human gene symbols, whatever the organism studied; row order is not kept.

Column: 13071_2020_3980_MOESM1_ESM.docx-0-DEGs
Caption: Sections of liver were fixed in **1**  Additional file 1: Figure S1. Representative liver granuloma measurement. Table S1. qRT-PCR validation of genes. Table S2. List of primer sequences used
Genes (9): CSF3 CXCL8 CYP2E1 CYP7A1 EDN1 EGR1 IL12A LTA PTGS2

Column: 13071_2020_3980_MOESM1_ESM.docx-1-CSF3
Caption: Sections of liver were fixed in **1**  Additional file 1: Figure S1. Representative liver granuloma measurement. Table S1. qRT-PCR validation of genes. Table S2. List of primer sequences used
Genes (9): CSF3 CXCL8 CYP2E1 CYP7A1 EDN1 EGR1 GAPDH PTGS2 TNFRSF1B
